Paper: PMC10321094 (part 2 of 15)
Gene lists read by software from the paper's tables and supplementary files (Rummagene). Names were converted to human gene symbols, whatever the organism studied; row order is not kept.

Column: final_pnc_supptables_bhad142.xlsx-Table_S14-Unnamed_8
Caption: HumanHap550 Genotyping BeadChip v1.1, Illumina HumanHap550 Genotyping BeadChip v3, and the Affymetrix AxiomExpress platform (**Supplementary Table 1**)  Click here for additional data file
Genes (454): DES, MARS2, NKX6-2, PACS1, POPDC1, ATRX, ELN, SHANK3, SNCAIP, SOX11, GRN, GTF2E2, TARDBP, FGFR1, CHCHD10, SH3GLB1, KIFBP, PSEN1, ACTG1, RREB1, PANK2, PLP1, FLNC, ATP6V1A, SBF2, OPA1, PIK3CA, PEX5, SCO2, IL12A, GCDH, GLB1, DKK1, NPRL3, LDLRAP1, GAN, NDUFS2, AMT, DCC, GCH1, GAD1, GBA2, CILK1, ATXN1, NEGR1, ABAT, ACTA2, DGCR8, MAGEL2, NEK1, TSC2, VLDLR, INPP5E, ATP6V1B2, CHRNB1, KISS1R, GNAS, TMEM106B, SACS, PI4KA, BICD2, FARSB, CHN1, POGZ, TUBB2B, INSR, ST3GAL5, TRMT10C, B9D2, CDH23, IBA57, GPHN, MTPAP, ATP6AP2, ATP2B3, EML1, TFAP2A, ERLIN2, HPCA, SOX10, CPT1C, TMEM67, SLC9A6, ARHGEF12, DEAF1, AMER2, FLI1, SCN11A, MTOR, GJC2, COL13A1, NIPA1, NDUFB8, OPTN, GABRD, TREX1, CKAP2L, TBCE, HINT1, RNASET2, ATP1A2, P2RY11, TUBB3, GNB1, UBA5, ADSL, PICALM, PADI2, CPA6, SEPSECS, ZNF365, TMEM43, SLC39A12, FLVCR2, MN1, PRKCG, PIGT, ANOS1, TBL2, UBE3A, SDHB, FOXRED1, SLC1A3, BTD, COL5A2, SPA17, MCCC2, ANGPTL6, GM2A, HDIP1, SAMD8, PCDH8, ERCC1, PMM2, DCAF8, CCL3, ABCB7, CTNS, HSPG2, TET2, SETD2, SMARCB1, TGFBR3, FLNA, PEAR1, PRRX1, TIMM8A, SETX, LAMB2, SCN1B, HEPACAM, CHMP2B, CDKL5, SLC2A10, DNAI1, NME1, ZDHHC15, PRRT2, DNM1L, STXBP1, ARL3, L2HGDH, RANBP2, CACNA1A, FA2H, GJB1, CTBP1, UBAC2, DPM2, PIEZO2, MSTO1, EEF1B2, SDHD, MFAP5, KIAA0753, FKRP, MRE11, CHD2, PDSS2, GABRA3, SPAST, RBM28, ABCC9, IFT27, TCTN3, SPATA7, SATB2, CACNA1G, CDK13, PIGN, FIG4, CTNNB1, AARS1, PCYT1A, ACTB, TK2, PHYH, NELFA, CDKN2D, SLC35A3, DNAL4, MAN2B1, GABRG2, SGCG, LIMK1, GCK, RAB7A, NEFL, USP18, KCNQ3, LAMB1, KCNQ2, TRAPPC11, TCF4, TACO1, MBTPS2, IL12RB1, HIVEP2, CALM3, MPZ, SQSTM1, CSPP1, SPTLC1, RBKS, CREBBP, JAK2, WASHC5, ASXL1, FGF8, ERCC8, NPHP1, NEB, ABHD2, PSAP, SDHC, CYP11A1, WDR45B, USP8, ADSS1, ITPA, COL5A1, DGCR6, LEPR, GDF5, NLGN4X, MLXIPL, KIAA0586, FKTN, CACNA1D, TSC1, WAS, RARA, ZFHX2, DNAJC3, TGFBR1, MYH7, TXK, SPG11, DPYD, VPS37A, LRPPRC, KRAS, MYH11, ROBO1, SLC26A2, CYP27A1, PAH, ACTR1A, COG4, CDKN2B, DHDDS, BAZ1B, SCN1A, AP4E1, B9D1, FBLN5, ABCC8, RNASE1, ATXN3, LGI3, ARID2, GLRX5, LETM1, CDKN2C, FARS2, PMS2, PGAP3, EPRS1, PRKAR1B, HNRNPA2B1, OLFML2B, MFSD2A, XK, ARSB, HPSE2, SDHA, TYROBP, FBP1, COL6A1, CNDP1, DLL4, APC, OPA3, CEP135, TUBB4A, FLVCR1, SLC17A7, GAL, ORAI1, MYD88, POMT1, PGAM1, DFFA, TPX2, ABCA1, ERBB4, CNTNAP3B, MCC, LRIG2, DLAT, GALC, NLRP3, NDUFAF3, ASPA, CP, ERMARD, GABRA1, CLN8, APOE, CUX2, COG2, SNCA, GLI2, NKX2-1, ATP13A2, ERCC2, P4HB, MAPT, PRKAR1A, FH, ALDH18A1, ATP6V1D, CDKN1C, VHL, MSH6, KDM5C, CYP7B1, BCAP31, NTN1, ZNF84, SLC30A10, FBN1, CDK5RAP2, PLA2G6, VAC14, SPRED1, RAB11B, PRICKLE1, AEBP2, TLE1, PLK4, CNOT7, DNAJC13, TGFBR2, PIGA, FBXO38, CYP2U1, NADK2, SCN9A, ADGRG1, RELN, ATP6V1E1, MAT2A, POMT2, CTDP1, PORCN, AGRN, CEP126, ASPNAT, GNA11, TBX3, KDM5B, NDST1, FAM111A, ERBB2, DGCR2, GNB4, IFIH1, CACNA1E, SH3TC2, DNAJC19, NOTCH2, NDUFB11, AP4S1, ERCC3, FMR1, KCNA1, GRID2, FANCM, WDR73, VPS13C, COL6A3, PPP2R2B, SOX3, TTBK2, PDE6D, RPGRIP1, MCOLN1, SNAP25, SGCE, FAM171B, MICAL1, RPIA, PNKP, ADCY2, KIF5A, NEUROD6, CNTNAP1, PPARGC1A, WIPF1, AMER1, TWNK, SLC25A22, PARK7, ANO3, LIAS, SDHAF1, EPM2A, ACTR3, ALS2, HPGD, SLCO5A1, WDPCP, AMPD2, MAX, GLRB, AUTS2, CHD3, FGF14, AIP, GIGYF2, MEN1, KATNIP, RRM2B, MPC2, CDKN2A, KIF7, ASAH1, PREX1, TNFSF4, VAMP1, CAMK2A, NAXE, SETBP1

Column: final_pnc_supptables_bhad142.xlsx-Table_S14-Unnamed_9
Caption: HumanHap550 Genotyping BeadChip v1.1, Illumina HumanHap550 Genotyping BeadChip v3, and the Affymetrix AxiomExpress platform (**Supplementary Table 1**)  Click here for additional data file
Genes (413): IFRD1, DEAF1, TSHZ1, IPO13, CTU2, ATP1A3, PNKP, FTL, SF3B4, IL12RB1, BCL10, GJB1, LRAT, RRM2B, TSC1, C3orf70, GLRX5, FLII, HMGCL, SAMHD1, DGCR6, DICER1, SPG11, DKK1, CSPP1, KCNQ2, KLHL9, PEX10, DPH1, PSAT1, ARHGAP31, KMT2B, MANBA, SOX11, ARSA, MSH6, GDAP1, SETX, KRAS, MAFB, P2RX7, MLXIPL, BCKDHB, DNMT1, GJC2, SH2B1, POLG, CAD, PRF1, COL18A1, ISCA1, PIGN, NSMCE2, FGF12, SNCA, ASAH1, LEP, GJA1, PHGDH, FUS, SQSTM1, EFNA5, CHMP2B, AARS1, ENO1, FRMD4A, NDST1, KIF1B, ABAT, HLA-DQB1, SDHA, LIMK1, DNAJC13, REEP2, ATP6V1E1, GOT2, GM2A, AKT3, VRK1, DSTN, REPS1, GNAO1, RPGRIP1, COL6A2, AP5Z1, FANCL, ABCC8, DNAI1, ABL1, MRPS16, GALNS, SPTBN2, SDHB, PANK2, SLC25A18, NKX6-2, DNAJC3, CNTNAP1, MAPT, FANCB, ATP6AP2, VPS11, SLC20A2, B4GALNT1, DYM, DNAL4, TMEM216, ASXL1, CFL2, FAM227A, LRPPRC, ATP5IF1, GIGYF2, VPS37A, CACNA1H, CACNA1G, TUBB3, TMEM70, KCNQ3, CRLF1, ACTG1, KIF21B, OVOL2, MEN1, NDRG4, ATP9A, CSF1R, ZFYVE27, TCTN3, EPM2A, RNF168, ERCC2, ATN1, CD46, MICAL1, RAB11B, SURF1, FLCN, RAB7A, AMER1, TDP1, WWOX, MYF6, AIP, BICD2, IBA57, KCNJ2, MFAP5, PSAP, ATP6V1A, MCTP2, KDM1A, USP8, TG, EPOR, RELN, SNCAIP, INPP5E, SMC1A, GTPBP2, AFF2, TWNK, DHX30, SPAST, MDH2, TIMM8A, TUBB4A, SELENOI, MAN2B1, GABRA1, ABCD1, BCAP31, RBM8A, KMT2A, CACNA1E, SEPSECS, KIF7, WIPF1, RTTN, CUX2, ASIC1, NTN1, SLC12A6, DNAJC5, GTF2E2, TRAPPC11, TGFBR2, FLI1, ZSWIM6, AIG1, RNASEH2C, EPRS1, GNAQ, TARDBP, CSRP1, TREX1, FKRP, CACNA1C, CACNA1A, TSC2, MFHAS1, MYH7, MFSD2A, SLC25A20, SLC25A24, FLNC, MAPK1, KCNA1, NPC2, TSR2, MTOR, BCL11B, SCN9A, HADHA, MYH3, CLN8, KDM5B, MYH11, ADSS1, FOXRED1, CNIH1, DPAGT1, AP4S1, RARS2, SCO2, CD19, FREM2, PROKR2, FLNB, RAF1, PGAP3, ERBB2, SCN2A, RAB18, DAXX, POU2AF1, ADIPOR1, SHANK3, SDHAF1, MRE11, KIAA0753, POLR3B, NEB, JRK, STAR, ASNS, NFKB2, PCNT, RNF113A, PUF60, RNF170, MED28, GALC, IER3IP1, PODXL, COL5A1, SECISBP2, CSNK2A1, KIAA0586, MECP2, MICU1, SLC29A3, IL12A, GABRG2, PRRT2, TTC19, HS6ST1, ERBB4, RANBP2, CC2D2A, TP53, TBP, GCDH, FGF14, CSNK1D, ARLN, UBE3A, CYP7B1, CC2D1A, GNAS, RFC1, PDGFD, CDKL5, PDK3, MLH1, BSCL2, FA2H, BABAM2, CHCHD10, ATP7B, KLK6, NUSAP1, PDSS2, AZIN1, GLI2, UBA1, VPS13A, FOS, HFE, HEPACAM, RCSD1, PDE8B, CNNM2, PACSIN1, PNPLA6, NDUFAF3, CDKN2C, PPP2R2B, LIN7C, FNBP1L, LIFR, CREG2, VMA21, SLC39A14, ERCC3, CCL4, AGRN, PLP1, CLN5, UBA5, SDHC, ENPP2, CEP152, TMEM106B, NEK1, KIF5A, CPLX1, NCAPD3, CALM3, AFG3L2, KDM6A, RPGRIP1L, CXXC4, ABCB7, COMT, SCN2B, EZH2, CRIM1, BIN1, MFN2, TUBG1, KIF1A, SCN11A, YWHAG, SOX10, RARS1, STS, SYT2, TYROBP, ASPNAT, CAPRIN1, COL13A1, MOCS1, ANGPTL6, PML, FGF8, ABCA1, SIK1, CTNNB1, PHYH, DPYD, CDKN2B, VLDLR, DMD, PLA2G6, ARID1B, CEP55, NOTCH3, POMGNT1, ADSL, GTF2I, LRP5, DHDDS, CHD2, ELN, H3C12, PIK3CA, ITPR1, TCF4, GAD1, CAVIN2, PCDH19, HACE1, TPP1, DNM2, TMEM67, VAC14, PSEN1, GCH1, CTBP1, ZFYVE26, PNPLA8, SH3TC2, FGFR1, HDIP1, SLC25A15, OPA3, B3GALNT2, CDKN2A, SNRPN, ESR2, TNFRSF11A, GRN, GAN, TNFSF4, BMPR1A, NDUFB11, GABRD, KDM4A, AMPD2, CPOX, DACT1, ERCC6

Column: final_pnc_supptables_bhad142.xlsx-Table_S14-Unnamed_10
Caption: HumanHap550 Genotyping BeadChip v1.1, Illumina HumanHap550 Genotyping BeadChip v3, and the Affymetrix AxiomExpress platform (**Supplementary Table 1**)  Click here for additional data file
Genes (408): ELN, CEP135, CDKN2B, ATP6V1A, NDE1, TGFBR3, VCP, KIF1C, RBM8A, KCNA4, MAL, MYCN, MAP3K1, APOE, OPA3, GABRA1, ANGPTL6, PNPLA6, FUS, ADGRV1, GREB1L, RANBP2, SLC2A1, OPA1, COL5A1, LIAS, TUBB3, IYD, GNAO1, XKR6, AFF2, SPARC, ERBB2, SPG11, RPL26, VPS35, FOXRED1, SCO2, WNK3, GRB2, VRK1, GLRB, PIEZO2, TRAPPC11, CHCHD10, RPS20, KIF2A, TWNK, ERCC6, SOX9, STIL, KIF1B, PRDM8, DNAJC13, HLA-DRB1, KLHL41, SDHAF1, GABRG2, TCF4, CHD7, DNMT3B, TMEM67, NDUFAF4, CACNA1C, AMER1, VAMP1, TUBA4A, COLEC11, LIMK1, MCM8, AHI1, KIFBP, FAM107B, NUP62, VPS37A, L2HGDH, FSTL5, ARSA, CACNA1G, TTN, ATP6V1E1, WDR45, FBXW7, SIK1, CCDC186, PLAA, PSAP, LAMP2, BSCL2, MFAP5, ANKRD44, MYD88, MCCC1, EXOSC8, ATP2A2, ERCC2, NOTCH3, PRKCG, DNAL4, IL12A, FAT4, EPM2A, PSEN1, LRAT, GNB4, FLI1, AP4S1, CACNB2, CTU2, SPR, CELF4, TBX3, GCK, GTF2I, SMARCC2, HIC1, HESX1, NDUFS7, BIN1, SLC25A1, LMAN2L, PIGT, COL6A3, SYNJ1, KDM5B, GAD1, SOX10, NGLY1, ATP1A2, FGF12, IFT140, GPI, SRPX2, ASXL3, KCNQ3, NEUROD2, ASL, SDHC, MAPT, SEC24C, COL25A1, SLITRK1, IMPA1, PHYH, SLC12A5, NEK1, AMPD2, PLK2, CNTNAP2, SCN1B, ACADS, CDKN2C, EIF2B4, ARNT2, C12orf76, PARK7, FRAS1, GALC, DDX59, SNRPN, ABAT, TGFBR2, CAMTA1, POPDC1, TREX1, NEFL, ASPNAT, GCDH, MECP2, RASGEF1C, NBN, POU3F4, HADH, LBR, INPP5E, CARNS1, CACNA1D, PMS2, HLA-B, MCOLN1, ATRX, GCH1, ATP7A, SCN11A, SQSTM1, PSEN2, RFC2, SMN1, DENND1A, CLCN2, BMPR1A, HDAC4, CLN8, CCM2, SLC9A6, ST3GAL3, GTF2E2, ABCB7, BEND4, FLII, LRSAM1, PUF60, ALS2, TP53, LILRB4, CTSF, ANO3, BRAF, FLNA, SMS, PSMB5, CTNNB1, ATP6AP2, LHX1, PACS2, MRE11, PSAT1, KCNQ2, WWOX, SLC25A24, ATP13A2, CENPF, WDR11, ACTR1A, MEN1, ERCC4, PIK3R5, PANK2, SDHD, MAN2B1, POLG, POMT1, B4GALNT1, ATP7B, PLP1, LUZP2, ITPR1, VSX1, FLRT1, LRPPRC, IARS2, ATXN3, NRAS, B2M, MOCS2, COL4A2, SPECC1L, VPS11, STUB1, ADTRP, GLRX5, MAG, NABP1, FLNB, CYP2U1, PNKP, PLCXD2, GNG11, SLC6A11, NDUFB11, GRN, CLCN4, B9D2, MKS1, MAGEL2, VPS13C, DEPDC5, MME, HCCS, ZEB2, PDHX, ASXL1, GNAL, ASAH1, ANOS1, MYH11, SNCAIP, TET2, NDST1, ABCA1, BRIP1, CPOX, HNRNPA2B1, ANAPC15, HLA-DQB1, GJB1, ZFYVE26, LCA5, RBBP8, ALDH18A1, SPRED1, SALL1, TAF1, TRIM2, ANKRD28, TCTN3, SETX, MLXIPL, KRAS, DCAF8, ERCC3, MSH2, BCL11B, CHD2, TBL2, TSEN54, FKTN, SAMHD1, TRIT1, VLDLR, RAC1, GLI3, EPRS1, MOG, AK9, NTN1, SCN1A, WNT3, MTOR, GAL, KIAA0586, NDN, PMM2, SLC20A2, SURF1, NDRG1, ERBB4, EFHC1, GUF1, PNPLA2, TUBB4A, ATP6V0A2, ATP1A1, KCNA1, DGCR6, ATP5IF1, CREBBP, TMEM106B, CNKSR2, SLCO2A1, DDR2, CILK1, NPHP3, MARS2, ZNHIT3, DMXL2, PER3, HMGA1, KISS1R, DPP6, FBXO38, TXNRD2, IRF2BPL, IRF5, FBLN5, CCSAP, CEP152, COL6A1, USP18, DYM, RAB11B, HTRA1, SEPSECS, GAN, SDHA, DPH1, IBA57, CACNA1E, WDR73, TMEM216, COL5A2, STAT3, DKK1, ZNF365, GLE1, DNAJC5, STRADA, ATXN10, SPG7, THRB, TPPP, EP300, NF1, LIPT1, CHD4, AARS1, PALB2, HINT1, SAMD8, DACT1, ERCC5, MAOA, HS6ST1, RB1, FMR1, AGTPBP1, TOMM40, ERCC1, NGEF, PDE6D, ETV1, IDS, DNM1, FGFR1, FLNC, SAMD9L, AKT1, SYT2

Column: final_pnc_supptables_bhad142.xlsx-Table_S14-Unnamed_11
Caption: HumanHap550 Genotyping BeadChip v1.1, Illumina HumanHap550 Genotyping BeadChip v3, and the Affymetrix AxiomExpress platform (**Supplementary Table 1**)  Click here for additional data file
Genes (413): CHD7, ATRX, ZFYVE26, CCP110, HINT1, IDS, ERCC3, CENPF, TCTN3, PRNP, GLRX5, GRN, CDKN2C, D2HGDH, SLC52A3, FLNC, PNKP, BCAP31, XK, SMS, HDAC4, KLK6, PDE4D, ELOVL1, RNF125, DBH, APTX, HELLS, NDRG1, SELENOI, HLA-DQB1, SH3TC2, SCN11A, MYCN, BMPR1A, DEAF1, HSPG2, HIC1, DISP1, MATR3, TYROBP, ATP6V1A, FGF1, TBC1D24, PSEN1, TBCE, VAC14, ARL6IP5, GIGYF2, CISD1, IMPA1, DNAAF9, PNPLA8, MFAP5, NADK2, LDB3, SLCO1C1, HYCC1, ERCC2, LARGE1, KCNA2, CAMTA1, SDHD, MAN2B1, PRRC2B, ADGRV1, ADAMTSL1, COL9A2, EP300, ABL1, KIDINS220, IDUA, RIPOR2, GNA11, NEUROD2, FGFR2, RRM2B, FA2H, CACNB4, ATXN10, RARS1, AKT3, MYD88, SLC13A5, ABHD5, MANBA, AMER1, SLC25A4, CEP290, GDF9, NEFL, NUMA1, ASXL1, EOGT, BSCL2, ERCC1, TUBG2, CILK1, RBM28, FLVCR1, COMT, NDST1, MYOT, VLDLR, ADAMTS2, MAOA, GUF1, DMRT3, CD19, CD200, CKMT1B, LYPD6B, TRAPPC11, DNM1L, FBP1, JRK, TUBB2B, GRIK3, CNNM4, OPA3, ERCC6, SET, PIEZO2, POLG, COL6A2, ARL2BP, ANO3, PANK2, COL11A1, VRK1, MYO9A, DPYD, MYO7A, CNTNAP1, MSH2, TRAK1, TREX1, FOXC1, ARSA, MRE11, POLR3A, TSC1, B3GALNT2, CTU2, AKR1C1, GABRG2, KIAA0586, PRKRA, PMS2, HMGA2, NPRL2, CPAP, NOTCH3, ADPRS, KRT14, GJB1, PTPN11, TRMT10C, PSAP, RPGRIP1L, PAM16, STX1B, VAMP1, PMM2, CIITA, NTHL1, FLNB, NRAS, EIF2B3, ERCC4, SAMHD1, GPSM2, ACSL6, FREM2, AARS1, ZSWIM6, NKX6-2, TDP1, TBP, POGZ, RPL27, ATP1A2, GRIN2B, GALNT14, ACADM, ARSI, PDE6D, B4GALNT1, GNAS, BIN1, TANGO2, COL5A1, FBN1, LIPT2, SLC1A3, ERBB4, ATXN7, VPS11, OPTN, DYNLL1, GLI2, HESX1, SETX, MYH11, MME, LIMK1, CADM2, SHANK3, B9D2, ADAT3, SDHA, ATP7B, IGF2BP2, GJC2, STXBP1, NEK1, CLCN7, C3AR1, PDYN, FMR1, RAB11B, GALT, AMPD2, PDGFB, SOX11, CRMP1, KIF1B, ATL1, BUB1, COASY, TNFRSF11A, MYH3, ARPP21, PSEN2, POMGNT2, MSRA, FAT4, FH, RAI1, ABAT, GAN, ARG1, FKRP, ADAM23, VPS37A, FTL, GNE, LIAS, SMN1, USP18, TWNK, NUP62, ABCA1, WWOX, FLNA, TRIT1, RET, VPS13A, XPA, AAK1, PRPS1, CCND1, WDR45, CDC73, RNASEH2B, NDN, FAM171B, SOX10, CHCHD10, PPP2R2B, SLC22A17, COL6A1, PEX12, SNCAIP, CAPN1, PRRT2, EMD, MEN1, MAGEL2, ABCB7, FKTN, TBL2, NUP107, INPP5E, GRID2, CARNS1, CRLF1, KLHL41, DAXX, AGRN, SREBF1, TNFSF4, NEB, SDHAF1, CHMP2B, PNPT1, TMEM67, ERLIN2, SDHB, IL12A, STUB1, POLR3B, CDON, PLD3, FUS, DCC, VPS35, RARS2, ZEB2, SPAST, MYH7, NAGLU, PABPC1, TBCK, SNAP25, MSH6, PLP1, ACADSB, RPS20, EPRS1, NDUFB11, MDGA1, NDUFA2, SF3B4, CHL1, EDNRB, EPM2A, CDH23, ATP1A3, AP4S1, SURF1, NPC2, FGFR1, ERCC5, VCP, DARS1, LRAT, ACAT1, PCDH19, CACNB2, IBA57, SETD2, CCDC88A, CEP78, GTF2E2, ARID2, EMID1, GLUD1, CACNA1H, TRAIP, AKAP9, GLI3, POMT1, DNAJC6, HCRT, ANOS1, ST3GAL3, CUX2, SYT10, GALC, EFHC1, SYNJ1, GPAA1, ELN, RELN, ATP6V1E1, NGLY1, STMP1, SLC25A1, ADCY2, BRF1, CIB2, KIF7, KCNJ11, SAMD9, SERPINI1, LOX, ZFPM2, HTRA1, ELP2, C2CD3, COL6A3, TMEM43, LETM1, TUBB3, ACTA1, BRAF, GCH1, KDM1A, SLC25A24, TCF4, AHI1, GJB2, PAFAH1B1, BCAT1, DNAJC13, SETBP1, TMEM240, CCM2, SCO2, PPP1R15B, ATXN3, TRIM2, NTN1, KCNE3, ALS2, NDUFAF5, KCNQ2, ATP5PB, NDUFS7, PLEC, CHD2, SLC29A3

Column: final_pnc_supptables_bhad142.xlsx-Table_S14-Unnamed_12
Caption: HumanHap550 Genotyping BeadChip v1.1, Illumina HumanHap550 Genotyping BeadChip v3, and the Affymetrix AxiomExpress platform (**Supplementary Table 1**)  Click here for additional data file
Genes (391): RSRC1, SPATA7, MAN2B1, SOX10, TSC2, ELN, HIVEP2, HK1, DMTN, SLC46A1, CACNB4, AHI1, FXN, TAC3, PSAP, BRAF, REPS1, TMEM237, RFC2, MAK, GRID2, TCTN2, FMR1, FGFR3, GJC2, ANO10, KLHL41, MAOA, DGCR2, NDUFAF5, COL6A2, NUP62, IFT140, GABRA1, FGFR1, PAX6, KIAA0586, SCN1A, MLXIPL, UBA1, USP8, RNF168, PIK3R2, SETX, MYO7A, CDKN2B, ARSA, KDM1A, RAB11B, AP4M1, SLC35A3, KIF7, BUB1B, CSMD3, B4GALT7, COLGALT1, RNF113A, COASY, LMNB1, HDAC4, CRHR1, PRRT2, SLC25A12, ATP13A2, FANCI, VPS11, EMC1, SCN9A, ACACA, ORAI1, OPTN, ANGPTL6, CEP152, RUNX2, IGFBP5, TRIM2, JRK, CTSF, NOTCH1, SCN8A, NGLY1, DHCR7, KCNJ9, IQSEC2, SOX11, USH2A, HLA-B, SLC9A6, ERCC6, MSH3, PDGFB, NFIX, TIPRL, ARHGEF2, PYGM, CTU2, PSEN1, ATP7A, DPYD, SH3TC2, SEC24C, GUF1, MGAT2, FGFR2, DDR2, TBC1D24, SNCAIP, SEC23B, ACADS, PMM2, TGFBR2, CACNA1H, IBA57, PNPLA2, ZFR, GPSM2, PRDM8, DGCR6, ERBB4, AARS1, AR, CAMK2D, RNASEH2C, DIAPH3, HTT, GJB1, TRIO, PCDH20, SLC29A3, EIF4G1, POMGNT2, VCP, SDHB, HLA-DQB1, B3GALNT1, BRIP1, FRMD4A, ST3GAL3, EPM2A, FLRT3, AMER1, LEPR, AMPD2, TREX1, SAMD9L, PTPRN, MEN1, FBN1, MYO9A, CCK, ZFYVE27, TBCD, SLC12A2, PIEZO2, FH, SPG21, CHCHD10, ABHD5, ERBB2, FGF14, TSPYL1, PHGDH, GAN, DZIP3, EP300, TMEM107, ARVCF, NEB, CYB5A, WDR4, SMOC1, SYNJ1, ESAM, HADH, RAB39B, KIFBP, ERAP1, NDUFA12, SDHD, PPP2R2B, PYCR2, SPG11, FUS, ASPNAT, COL10A1, WWOX, AEBP2, ACADM, TARDBP, SAMD8, SEC24D, FLNB, SOD1, IARS2, PANK2, LIG4, NPPA, MYOT, AIP, ATP5IF1, RAI1, UBQLN2, ADPRS, ATP1A3, ERF, MYRF, PDE4D, SLC16A2, NDUFS2, ABCA1, DNAJC19, RAB3GAP1, TENM4, SLC12A5, AUH, MFSD2A, KIF1C, NT5C2, RPGRIP1L, SLITRK1, UQCRQ, FREM2, CEP135, MAGEL2, LAPTM5, TDRD9, GRIN2D, ZFHX3, TSC1, IFRD1, GTF2I, ATXN1, ERLIN2, RPGRIP1, SYT2, MTHFS, NDUFS4, NKX6-2, ANO3, PRXL2A, PLAA, CHD7, MSH2, RRM2B, IGF2, ASXL1, NF1, VPS37A, ACADL, POU3F4, UBE3A, KLLN, ATP5MC1, SERPINI1, ARLN, COXFA4, PEX13, COL5A2, HSD17B10, ATP7B, IRF2BPL, SDHAF2, ADSL, BSCL2, PRKCG, DEAF1, ERCC3, SCN2A, SUOX, RASA1, ABCB7, TCTN3, COL6A3, NDUFS7, PNPLA6, PTS, MOG, VAC14, COG2, TMEM67, LMNA, BMPR1A, BMPR1B, PYROXD1, DNAL4, SPG7, SETBP1, CPLX1, FNBP1L, PSEN2, KCTD17, ISCA1, MAT2A, OPA1, SNCA, DPYSL5, ATXN3, COL13A1, FRAS1, ATN1, TUBB4A, MANBA, CLCN2, AP4S1, STIL, SKI, RAC1, TWNK, CPAP, AMT, ERCC2, CTNS, RNF170, EPRS1, GRIN2A, TCF4, SF3B4, ADCY2, NDUFAF3, CSF1R, RPH3A, HMGA1, FOXRED1, MYH7, RPS20, HIC1, PUS3, ATP6V1A, PCYT1A, SCO2, ARL8B, ABAT, EEF2, GLRX5, B4GALNT1, CP, KIDINS220, PAK1IP1, SDC4, KIF5A, C2orf80, ERCC1, PMS2, EED, HESX1, PIGA, POLG, TBK1, GALC, PIGL, FKTN, RET, CACNA1E, IRF2BP2, TXNRD2, ALS2, LIMK1, CACNB2, ERCC4, TOMM40, ACAT1, ZMPSTE24, MSH6, RANBP2, STXBP1, MICAL1, TGFBR3, MOBP, VRK1, HADHA, REEP1, FKRP, ALG9, CDK9, SPAST, PCDH19, CCM2, HINT1, POMT1, JAG1, ZNHIT3, PTPN11, CARNS1, PNKP, TRANK1, GRIN1, TUBB3, ALAD, DNAJC13, PLLP, TMEM231

Column: final_pnc_supptables_bhad142.xlsx-Table_S14-Unnamed_13
Caption: HumanHap550 Genotyping BeadChip v1.1, Illumina HumanHap550 Genotyping BeadChip v3, and the Affymetrix AxiomExpress platform (**Supplementary Table 1**)  Click here for additional data file
Genes (369): CLVS1, ASXL1, CPLX1, OPA1, RPL35A, STK32B, GPR83, SYT2, CRIPTO, FBLN5, FLNA, RPS20, GLI2, NDUFAF5, CCDC47, SMAD3, SATB2, CRIPT, MAK, COL6A3, CPEB2, ERLIN2, CCDC171, CTNND2, WWOX, KCNC3, ST3GAL3, NIPA1, NALCN, TBK1, SAMHD1, SLC52A2, DNM2, ABAT, RPGRIP1L, ACADM, MDH2, ARSA, NOP56, PANK2, RET, ZNHIT3, GPAA1, ALS2, SYT7, TBC1D24, CARS2, PNPLA2, NDUFAF4, ERCC1, CUX2, RPIA, PNPLA6, ITPA, ATP6V1A, FGFR1OP2, BMPR1A, AIG1, IPO7, DPH1, UQCC5, KDM1A, ADSL, CHD7, TBCD, CCDC8, FH, PIGA, ARHGEF9, RPH3A, AAAS, FGFR1, SLC25A15, TOMM40, BSCL2, CHCHD10, ATP6V1E1, TIMM8A, NEB, GALC, CRELD1, CTC1, ABCD1, ERCC2, HK1, TMEM67, KIF5A, PSAT1, DYM, CYP26B1, POMT1, EXOSC9, IBA57, NUP62, CEP120, KISS1R, ERCC5, SF3B4, SETD2, CFL2, PNKP, TMEM127, PSMD12, TMEM144, SCN2A, POLR3A, DKK1, BCL11A, MSH6, CHD2, ANG, CCM2, TCTN3, ZFYVE27, DRAXIN, IRF2BPL, AHRR, CHMP2B, RNF113A, ATN1, ATP7B, FRA10AC1, GPR37L1, MYLK, RPL26, PSEN2, FUS, ATP9A, HS3ST3B1, DHRS9, MYH7, COL12A1, TMTC3, DNA2, EIF2B2, IL12RB1, VCP, LIMK1, POLG, KANK1, PLLP, HTRA1, JMJD1C, ABCB7, WDR45, PSEN1, MAGEL2, SNCB, KIF22, CNNM2, FAM111A, TAF15, HLA-DRB1, BRAF, PRKG1, IDH1, XRCC4, LRPPRC, FAS, CDH23, CLCN2, LZTR1, KIAA0586, NDUFS2, POLR1D, SETX, GLUD1, NRAS, CCDC186, SBF1, SCN1A, JPT1, ACADS, SLC2A1, SOX7, TNFRSF11A, MBTPS2, SPIB, KCNA1, PRNP, TUBA8, KEAP1, ERCC6, XPC, CDK5, MINPP1, OFD1, ADCY5, SDHC, CAMK2D, SARDH, ACADSB, SYNJ1, ROBO3, SPG7, GJC2, RANBP2, PRRT2, MYH11, CACNB4, PSAP, MYH3, CAV1, GRN, ATP7A, STMP1, TBCK, GCH1, TUBB3, KARS1, FUT9, SDK2, ATP5PB, RREB1, TCF4, OCLN, TRIT1, PLAA, DOCK5, TAF1, HTRA2, CACNB2, EOGT, ANO3, TENM2, PDGFB, PIGP, ZBTB20, HINT1, ALMS1, THRA, HLTF, GABRA1, NDUFS7, IFI27, CPAP, MSH2, TREX1, MANBA, MYO7A, KNL1, SLC25A13, SPAST, APP, DEAF1, SCO2, SDHD, KCNJ11, GLRX5, INSR, RAF1, PDE10A, PDSS1, LRAT, ERBB4, AMER1, B3GLCT, ERCC3, SLC18A2, ZDHHC22, TSC2, B4GALNT1, SURF1, PDGFRB, NEK1, AARS1, CAMTA1, VPS35, TFG, PPP3CA, FBN1, ACVRL1, LAMA1, GALNS, VPS37A, TDP1, ARL17A, REEP1, SON, ZFYVE26, ASPNAT, KCNA2, RNF168, MAP1B, RFC2, FMR1, VDAC3, GDAP1, HIC1, KLHL9, FAT4, BRIP1, FXN, FKRP, PMS2, ORAI1, VPS11, RELN, MAPT, KCNH7, UBQLN2, SMPD1, LRRK2, OPTN, FGFR2, PDHA1, NDN, CDON, SPG21, SCARB2, ERCC4, L1CAM, PDSS2, MAN2B1, XRCC1, CACNA1G, ASAH1, MLH3, BCAP29, OPA3, CYP11A1, ARF1, CIITA, COLEC11, RAB11B, ELN, EEF2, ST3GAL5, PINK1, AHI1, MTPAP, NLRP12, EPM2A, ZNF91, ATXN1, GTF2I, SEMA3C, RPGRIP1, DPYD, HESX1, ATRX, ABCA1, RNF135, PTPN11, KCNE3, CSF1R, CERS6, POMGNT2, CACNA1H, PLD3, POLR3B, CHGB, IGF2, HLA-B, FOXRED1, VHL, COASY, XPNPEP3, PROKR2, KLHL41, SQSTM1, CTSH, CLDN11, GJB1, HLA-DPA1, SMO, SLC6A17, DNAJC13, ACAT1

Column: final_pnc_supptables_bhad142.xlsx-Table_S14-Unnamed_14
Caption: HumanHap550 Genotyping BeadChip v1.1, Illumina HumanHap550 Genotyping BeadChip v3, and the Affymetrix AxiomExpress platform (**Supplementary Table 1**)  Click here for additional data file
Genes (384): MCPH1, SON, PSEN2, ATP1A3, PANX1, SPAST, TSPYL1, CEP170B, ERCC2, GK, ACADS, SLC29A3, CNNM2, OGDHL, PODXL, PSAT1, KCNT2, OLIG1, CNOT7, COQ8A, TUBA8, PPOX, DPH1, FGF14, PPT1, MATR3, GALK1, OCLN, VPS13A, JPH3, RARS1, HLA-DPA1, TREX1, ARHGEF9, GNB1, SAMD9, RELN, B4GALNT1, FBXL16, ZDHHC9, CCT5, IARS2, SQSTM1, LARGE1, BSCL2, LDB2, TBC1D24, PHGDH, FUS, RNF168, NPHP4, MSH2, MFAP5, TXN2, NSMF, DAAM1, BRD7, VPS11, B4GAT1, BMPER, PIGL, NDUFAF5, REEP1, ITPR1, ERAP1, KCND3, TSC1, AP4S1, MDH2, DCAF8, PET100, ATN1, GLI3, ETFA, PDE4D, PLEK, SMARCE1, SH2B3, AIFM1, CLPB, ZMPSTE24, ASXL1, LIAS, ERCC6, COL13A1, IDH2, NNT, NCAPG, UBQLN2, KANSL1, STXBP1, PDGFB, FGFR1, RPS6KA3, SELENOI, FGF12, MME, MAGEL2, CRLF1, HLA-B, BRAF, NRAS, SAMD1, RPIA, AARS1, EIF4G1, MLX, DLL4, EMC1, KARS1, VCP, UCHL1, KCNC3, NAXD, VAMP1, BCL11B, TRIT1, SLC2A1, RMND1, TMEM161B, ACTA2, ERCC3, KISS1R, FH, SCO2, HINT1, MAPT, ASPA, REPS1, HARS1, CADM2, LBR, CTNS, CYP2R1, ERCC4, LIPT1, DMRT3, DBNDD2, EOGT, FRAS1, FIG4, PIGP, ZNF804B, ATP8A2, STUB1, OPA3, NDN, PRKDC, NPHP3, RNF125, ACAT1, NDUFB11, CDC42BPA, AIP, NT5DC2, SPG7, TRIO, CARD9, PAPSS2, HSPA13, BAG3, PTPN11, FMR1, HIVEP2, PPP2R2B, USP8, NIPA1, FBN1, NF1, TMEM107, LMNB1, UBA1, SNCAIP, CNTNAP2, SPTLC1, APOE, SURF1, ADGRF5, ACSBG1, GNAS, RFC1, TOMM40, AHI1, ZSWIM6, AMT, APP, TSC2, GRM4, PCYT1A, ZBTB20, NDUFA12, TCF4, NOG, DNM1, GRIN2B, PRKG1, RBM28, MYO9A, ARHGEF10, MYLK, GPAA1, SLC16A1, GNPTAB, IGF1R, ELN, ARSA, MYH7, ERLIN2, RAB11B, CACNA1A, PDE10A, FOXM1, KIDINS220, TRIM2, HTRA1, SPG11, FXN, KIF1B, ADAR, KIF5A, MAP2, ITGA2, ATP6V1E1, CIITA, DDX59, USP9X, SNCA, SATB2, NOTCH2, NDRG1, LEMD3, CHD7, AKAP11, MYRF, HNRNPA1, ATRNL1, GLRX5, RPGRIP1L, GTF2IRD1, B3GLCT, PDGFRB, MYH11, GCH1, SLC25A12, FOXRED1, TCTN3, ABCB7, ARL6IP1, SLC22A5, GAMT, CPLX1, EEF2, RPL27, NECAB2, KIFBP, MAPK1, CDKN2C, BIN1, CHCHD10, KIF2A, PPP3CA, MICU1, NAGS, NDP, FA2H, CACNB4, SC5D, SLC46A1, PNKP, VPS35, CAD, CHMP2B, STMN1, WDR45, SCG2, CHPT1, ERCC1, EPM2A, SCTR, SCN1B, DDHD2, ESR2, P2RX7, SPEG, DNAJC13, CDON, IFT140, NOP56, DNMT3A, DHCR7, TDP1, COL6A3, IRF2BP2, ORC6, TMEM231, DMPK, VLDLR, GRN, SEPSECS, ATR, CTNNB1, NAV1, HSD17B4, PANK2, ASCL1, OPTN, KIF1A, SMN1, CTSF, ARL8B, KCNA1, RAI1, CAV1, GRM1, TMEM216, AP4B1, LIMK1, AMER1, LZTR1, ARNT2, MAP1B, PTS, AAAS, LMNA, NDUFAF3, ACAT2, ST3GAL3, EFHC1, DEAF1, POLG, FGF17, PMS2, ATAD3A, ARVCF, FTL, HIC1, ACY1, PDHA1, DCLK1, ATP1A1, TANGO2, CDH6, SNAP25, RNASEH2A, POMT1, ALDH3A2, ZFYVE27, MAN2B1, MAK, NDUFS7, CUX2, SETX, SETD2, SLC52A2, KLLN, CYP27A1, MRE11, PSEN1, EBF3, DAAM2, NTM, MAN2A2, TXNRD2, ABLIM1, TUBB4A, SOD1, PDE6D, ABCC8, LDB3, AUTS2, LRSAM1, FRMPD4, TYMP, COMT, TPRKB, MAOA, INTU, TBP, MED28, EZH2, DGCR6, GJB1, HADHB, PSAP

Column: final_pnc_supptables_bhad142.xlsx-Table_S14-Unnamed_15
Caption: HumanHap550 Genotyping BeadChip v1.1, Illumina HumanHap550 Genotyping BeadChip v3, and the Affymetrix AxiomExpress platform (**Supplementary Table 1**)  Click here for additional data file
Genes (371): DHX29, NDE1, MAGEL2, TMEM107, POMK, IDH1, GFAP, RARS1, ABCB7, FMR1, ERCC6, NF1, GRIN2A, TMEM67, POLR3A, CISD2, DOCK8, UCHL1, NOP56, RAB18, PDGFB, NCAPG, PDE6D, ZFYVE27, UBE3A, RREB1, CHMP2B, ERCC2, ERF, WAS, ISCA1, SPAST, SAMD9, NUP62, HCRT, NEUROD2, SPTAN1, ABCA1, ACVR1, FBN1, DCPS, SLC25A4, TDP1, FLI1, HTRA1, DAP, AP2A1, IFRD1, HERC2, RPS20, TMEM63A, ZIC2, CCT5, NDUFAF5, KAT6B, PSEN2, CAD, SLC9A1, SYT2, HMGCL, MYO7A, PSAP, SEC24C, ABLIM3, INSR, AP4B1, ITGA2B, KCNC3, ACADL, SLC35C1, SCN11A, MAP3K1, COL13A1, ANGPTL6, NFIX, SRCAP, CLIP2, POMT1, AKT3, PGBD1, EIF2B5, ACP5, HLA-B, KIFBP, NDUFA9, ADAMTS2, ATP7A, FGF14, STXBP1, MME, WDR4, UBQLN2, APP, ATR, FLRT3, RET, CARS2, SAMD9L, SLC52A2, PANK2, PEX14, AIFM1, DDHD2, EPM2A, TAF1, GALC, LCA5, OPTN, CRTAC1, ASS1, SETX, ATXN2, MASP1, BRF1, SET, SLC12A5, DGCR6, RPIA, SMC1A, MBTPS2, DNMT1, FH, HIC1, CLSTN1, MAN2B1, BCAP31, MLH3, TYMP, ARSA, MAP1B, VAMP7, DHCR24, AMT, ATP1B1, DNAJC19, ATXN7, SAMHD1, CHCHD10, ZMYND11, RERE, LMNA, AARS1, STUB1, FOXRED1, C2CD3, NACC1, TMEM240, POLR3B, PLOD3, RAI1, SORL1, VPS13D, NPC2, POLG2, LSAMP, COMT, RNASEH2A, INA, ETFB, VPS11, BRPF3, ERCC1, GPC3, GLRX5, WFS1, IGF2, PTCH1, ATP6AP2, ACADS, BCL7A, DCC, CHRNA7, PRDM8, STIL, MAP1A, EOGT, RPL35A, PAH, SNCA, EGR2, EVC2, CACNG7, NEDD4L, SLC29A3, TUBB3, ERCC5, JPT1, LRRK2, COL11A1, RFC2, SCN9A, COPG2, CDKL2, DCAF8, CDH6, SLC25A1, FUS, TREX1, NGLY1, NDRG1, PUM1, HES7, ERLIN2, ZMPSTE24, FBLN5, RPGRIP1L, CHD2, ECM1, PROKR2, NRAS, FIG4, SLC39A14, TMED2, INS, GTF2I, DCTN1, MN1, NSMF, DNM1, MAPT, HSD17B4, RELN, BRIP1, SLC9A6, ATP6V1E1, GABRA1, GLI3, NDUFAF3, CREBBP, TMTC3, PNKP, TFG, NAGS, DYM, ANG, P2RY11, MYO9A, ALOX5AP, DEPDC5, NAGA, KRAS, OFD1, SELENOI, NDUFAF2, PIGA, LRAT, KIDINS220, FRMPD4, HSF2, ERCC4, NIPA1, KDM5C, CUX2, PPP1CB, NME1, HLA-DRB1, CDH10, HLA-DPB1, ABRACL, VPS13C, MSX1, GCLC, LRRC3B, L1CAM, DHCR7, ADAT3, SEMA3E, TANGO2, KIAA0586, DIS3L2, VPS37A, MANBA, GTF2E2, ACTA2, ATRX, AGPAT2, GRN, FA2H, ATXN1, CCDC22, SZT2, WWOX, SQSTM1, CPAP, SPTBN2, JRK, PIEZO2, PMS2, ZNHIT3, TCF4, SDHD, TXN2, SPG7, B4GALNT1, TBP, PUF60, PSEN1, COTL1, ZNF365, SIRPA, NOTCH3, CTSD, IBA57, FGF17, PDGFRB, PRRT2, KAZN, HNRNPA2B1, MCM8, VCP, DKK1, HARS1, NEK1, EIF4G1, BTD, TBK1, SHPK, PRKRA, SF3B4, DEAF1, MDH2, CNTN2, SYNJ2, DBNDD2, HIVEP2, SFXN5, IQSEC2, STX16, KIF1A, KIF20A, AMER1, ARLN, MYLK, TAF13, PODXL, PDSS2, BMPR1A, PLEC, CNDP1, ST3GAL5, MBP, HLA-DPA1, CSF1R, ATXN7L3B, NKX6-2, MSH2, CACNB4, CTNNB1, ATN1, CPOX, ERCC3, TAF15, PBRM1, RAB11B, ITGA2, GJB1, ACADSB, POLG, HLF, PSAT1, KATNBL1, COQ2, CRLF3, SDHB, VPS53, SLC16A2, PDE4D, INTU, ERAP1, COG1, SYNJ1

Column: final_pnc_supptables_bhad142.xlsx-Table_S14-Unnamed_16
Caption: HumanHap550 Genotyping BeadChip v1.1, Illumina HumanHap550 Genotyping BeadChip v3, and the Affymetrix AxiomExpress platform (**Supplementary Table 1**)  Click here for additional data file
Genes (377): AHI1, CD74, PDHA1, FBLN5, SAMHD1, AMER1, POLR3B, WWOX, BRAF, CPE, ERBB4, PRKG1, CACNB4, TUBA1A, ACO2, WDR11, DMXL2, NRXN1, CTU2, MYOT, PROKR2, NDUFA10, ABCB7, EBP, LRRC1, SNAP25, PTS, ARHGEF2, ARNT2, INSR, SMC3, THAP1, ABCD1, TGM2, HK1, KIF5C, FUS, DCAF16, GRN, NDUFA6, CEP120, PSEN2, COL11A2, ERCC6, RERE, RYR1, ACADSB, PHGDH, GNAS, IDS, ERLIN2, ACADM, PDGFRB, ANKLE2, LMNA, SNCA, USP9X, SEC24C, CLPB, KLHL9, TBX6, MICU1, HYCC1, CCDC88A, ZBTB20, SLC35C1, BCL11A, TRH, EPM2A, TRIM2, KIFBP, ACADS, VRK1, TXN2, VCP, SON, NKX6-2, ST3GAL5, INS, RFX5, MYLK, ARID1B, BMPR1B, TSEN2, PLEKHG2, CCT5, MECP2, CALR, ERCC5, SGCE, ERMARD, ADSL, NDUFS7, PLD3, KCNA1, FIG4, GAS1, SEMA4A, ZKSCAN4, CNKSR2, DMD, ATXN1, PDE8B, SPARC, HIVEP2, LGI3, RANBP2, RMND1, FANCI, ARHGAP31, IGSF3, POMT1, DUSP6, ACADL, HINT1, EIF2B1, MAPT, ROGDI, DNAJC6, PRF1, ACAT1, ARSA, SCN9A, NDUFA12, WASHC5, NELL2, CUX2, GALC, ATP7A, CHRNB1, SPG7, CEP57, PYCR2, TBCD, GFM1, PCSK5, ARMC5, CNTN1, KRIT1, LZTR1, ANG, SPR, RFT1, CCDC22, DEAF1, RARS1, PDE4D, NTRK2, TNFSF4, PIEZO2, ZNF148, PPP3CA, FOXP2, OPTN, CELF4, ITGA2, CDH13, CARD9, RNASEH2A, SNCAIP, PSAT1, C5orf24, VAMP7, ACAP3, HTRA2, APBA1, RNF113A, BMPR1A, IQSEC2, B3GALNT1, NUP62, FOXRED1, NFIA, BSCL2, NR0B1, ERAP1, ADTRP, PLEKHG4, SF3B2, SLC39A14, SLC25A1, TRIT1, NRAS, LRRK2, ATXN2, COASY, EGR2, AP4S1, SPAST, SNCB, ATP1A1, CFL2, SDHAF2, CAMTA1, HADHB, TSC2, PLAA, GMPPB, SLC12A5, ATP2B1, WEE1, UBQLN2, GLRX5, HARS1, PDGFB, COG7, MYH11, ACAT2, MAN2B1, GJB1, CHMP2B, HLA-DPB1, CHD2, GDAP1, ACY1, B3GALNT2, HSD17B4, RET, SLC25A4, UBE2A, SH2B3, DCTN1, DHX29, NCAN, ATXN10, SMAD3, PIGG, ARB2A, HLA-B, LIPT2, AIFM1, DONSON, ANK1, LMNB1, RAB39B, VAMP1, SPEG, VPS13A, SETX, SYNGR1, GCK, ERCC4, UFSP2, MGAT2, MAG, WFS1, MRE11, LIPT1, AGRN, DNAJC13, ITGA2B, INF2, SLC16A1, IFT38, PIGA, PIGP, FRAS1, AARS2, KIF1A, PMPCA, SCN11A, DKK1, COL13A1, CTC1, MAP7D2, ACTB, ZFYVE27, FN1, ANO10, VAC14, BCS1L, CNP, PEG3, PDSS2, FMR1, LGI1, TCOF1, COL25A1, PANK2, LCORL, REEP1, OPALIN, POLG2, B4GALNT1, TCTN3, TOMM40, TCF12, KRT18, NUP107, CHCHD10, ACTR2, PDZD7, DNMT1, AARS1, MYO9A, STUB1, FBN1, SMC1A, SLC12A6, CPS1, ATP13A2, SLC29A3, ACVRL1, NF1, CHMP5, ZFPM2, ZMPSTE24, NDRG1, CEP55, SELENOI, ERCC2, ABAT, FLRT3, ARVCF, ABCA1, NOP56, NME1, GNL3, ATAD3A, BCL11B, BIN1, APP, DNAJC19, PSAP, EARS2, NDUFAF5, MLH3, CXCR4, NEDD4L, JRK, RFC1, B4GAT1, NPAP1, PSEN1, CPAP, REPS1, KCND3, PMS2, KISS1R, HDAC4, CHST14, GTF2I, ATP7B, DNM1, NEB, ATP1A3, BCAP31, DYSF, SPOCK3, AIMP1, ARHGAP26, EVC2, TMTC3, TMEM231, NDE1, MYO7A, ETFDH, PRKDC, LBR, BRIP1, RRM2B, CCP110, HTRA1, MAX, PRNP, CAPN3, COMT, GPAA1, MAN2A1, ERCC3, ADAT3, SET, SF3B4, MARCKS, FGF14, FLNA, ATP6V1A
